Gene lists read by software from the paper's tables and supplementary files (Rummagene). Names were converted to human gene symbols, whatever the organism studied; row order is not kept.

Genes (32): SOX4, LAPTM5, GPR153, KRT81, CXCL1, KYNU, CADM1, CASP1, MAN1A1, MMP1, VCAM1, CNOT2, SPANXB1, SYNE3, EMP1, ALDH3A1, MMP2, ISG20, NR2F1, PTGS2, TNC, COL6A1, ID1, ANGPTL4, FSCN1, ROBO1, LTBP1, ADIRF, STOM, SPARC, EREG, IL13RA2
Column: 41586_2020_2969_MOESM27_ESM.xlsx-ED_Fig_9d-lung_met_genes_by_Minn

Genes (29): SREBF1, BDH1, ALDH1A1, SCD, IRX3, CYB5B, HMGCL, ACLY, CD36, FASN, CEBPA, CERS4, ACSL3, H6PD, SCAP, DEGS2, PMVK, SPTSSB, HMGCS2, G6PD, CYP2J2, ALDH3B2, THRSP, CCDC3, SPDEF, UBIAD1, AADAC, SLC40A1, CYP4Z1
Column: 41586_2020_2969_MOESM18_ESM.xlsx-ED_Fig_5b-gene; 41586_2020_2969_MOESM13_ESM.xlsx-crispr_screen_count-gene
Caption: infecting luciferized cells with Cas9-Blast lentivirus and selecting in 5 μg ml−1 blasticidin for **10**  Guide sequences used for gene perturbation in CRISPR screen and validation; data count of mini-pool screen; CRISPR-seq primers

Genes (73): PSMD3, DCTN6, DUSP4, PURG, EPHX2, ERBB2, ADAM7, NEUROD2, ADRA1A, GTF2E2, RBPMS, PBK, NEFM, STARD3, FZD3, PGAP3, CCDC25, INTS9, KCTD9, PPP2CB, MBOAT4, TRIM35, CDK12, UBXN8, GSR, ADAM28, BRAF, CLU, STMN4, PTK2B, EXTL3, DOCK5, GNRH1, NEFL, TP53, LEPROTL1, SCARA5, FBXO16, GRB7, PPP1R1B, ZNF395, PNOC, PIK3CA, KRAS, CDCA2, TEX15, LRRC3C, PPP2R2A, TCAP, MIEN1, ORMDL3, ELP3, GSDMB, ESCO2, BNIP3L, EBF2, ZPBP2, PNMT, SREBF1, PNMA2, KIF13B, BRCA1, HMBOX1, SCARA3, ADAMDEC1, IKZF3, DPYSL2, PTEN, WRN, GSDMA, NUGGC, BRCA2, CHRNA2
Column: 41586_2020_2969_MOESM24_ESM.xlsx-ED_Fig_6a-Unnamed_1

Genes (36): GSR, KCTD9, EXTL3, SCARA3, PPP2R2A, GNRH1, CCDC25, NEFL, STMN4, PURG, UBXN8, CLU, FZD3, NEFM, DPYSL2, DUSP4, EPHX2, PPP2CB, PTK2B, BNIP3L, DCTN6, RBPMS, ZNF395, CHRNA2, DOCK5, KIF13B, LEPROTL1, GTF2E2, ADRA1A, INTS9, ELP3, EBF2, WRN, ADAM28, PNMA2, HMBOX1
Column: 41586_2020_2969_MOESM9_ESM.xlsx-chr8p-chr8p_gene
Caption: Signature gene list of Chr 8p genes, PI3K-response signatures, and brain stroma indicator

Genes (79): MANEA, PCNA, CHEK1, CDK5R1, HECA, RARRES1, LMNB1, SLC39A8, BAX, PPAT, RNF138, TAF1A, KLHL24, CMAS, ME1, SRD5A1, SOSTDC1, RMI1, UBE2V2, KDELR3, ZBTB10, MCM5, PAQR3, DTL, ZNF750, TMEM38B, PRPS2, PSPH, KLK7, KLHL7, GABRP, MCM3, LIN7C, ELOVL6, NTAQ1, PRRG1, DR1, HSF2, TLR1, SLBP, ARMC1, PAICS, RPRD1A, CLDN4, H2BC12, TMEM97, SLC16A1, ATAD2, ATF3, UNG, OXR1, ACTR6, NUDT21, EED, DNAJC6, TIPIN, RPA2, RFWD3, CDC7, RAD23B, CRYAB, MSH2, TRIM2, OBI1, MCM2, DCK, MCM4, FBXO5, CCNE2, BBOX1, GCH1, DPYSL2, GMNN, HIRA, HS2ST1, MAD2L1, MCM6, SCEL, DYRK2
Column: 41586_2020_2969_MOESM9_ESM.xlsx-pi3k_sig-PI3Ksig_1_response_signature_generated_by_PIK3CAmut_overexpression
Caption: Signature gene list of Chr 8p genes, PI3K-response signatures, and brain stroma indicator

Genes (86): DNAJB6, CCND3, YARS1, HMGCS1, ARF4, EMG1, B4GALT5, MLLT11, WDR43, GTF2A2, SDF2L1, PFDN2, DNAJA1, NUDC, CACYBP, LDLR, PSME3, HSPH1, TRAPPC3, NSDHL, SLC33A1, TRIP10, AMD1, RAB1A, LRP8, EIF4E, CEBPB, SQLE, HSPA5, USP39, NOC3L, PTP4A1, CARS1, DDX56, SLC39A14, DNAJB1, HSPA4L, ATP2A2, SLC35B1, TPM1, AHSA1, ENDOG, C11orf24, SLBP, FDFT1, DTNA, ABCF1, DNTTIP2, SERP1, PDIA6, GORASP2, LRRC59, LAD1, FKBP4, PHLDA2, HSPA14, CALM1, DDX21, SFN, CALU, CDC6, MAT2A, PEX3, TMEM97, AATF, RNGTT, GCH1, CHORDC1, YRDC, TARS1, TUBB2A, SLC7A5, NARS1, STIP1, TXNRD1, PTS, SRPRB, MTO1, CEBPG, ZNF593, TXNDC9, ARPC5L, SLC7A1, PPME1, TIMM17A, ODC1
Column: 41586_2020_2969_MOESM9_ESM.xlsx-pi3k_sig-PI3Ksig_2_response_signature_generated_by_PI3K_inhibitor_treatment
Caption: Signature gene list of Chr 8p genes, PI3K-response signatures, and brain stroma indicator

Genes (97): SSTR1, CAMKV, ATP1A2, CDH10, DACH2, CDH9, ATRNL1, SLC4A10, KALRN, KCNMA1, C2orf80, CNTNAP4, LRRTM4, SLCO1C1, LIX1, GRM1, SH3GL2, NPY, LGI1, SCG3, NEFL, CTNNA2, VSNL1, SYNPR, SOHLH1, FOXG1, ELMOD1, GDA, TAC1, CHGB, GALNTL5, KCNJ10, SH3GL3, SNCA, GAD1, ARPP21, PLP1, RBFOX3, MOBP, OLIG1, TMEM229A, CRB1, C1QTNF4, BEX1, SMIM43, ARHGEF7, GPM6A, CCK, SEZ6L, BAALC, GABRG1, GRIA3, HSPB3, PCSK2, TMEFF2, SLITRK3, OPALIN, HPCAL4, DIRAS2, KCNA4, GRIA1, HCN1, ELAVL3, ST8SIA3, CELF4, CRH, GRIN2A, LSAMP, SYT4, NCAM2, SLC1A2, EPB41L4B, KIF5A, SLC12A5, C11orf87, AK5, GRIA2, KCTD4, MT3, HS3ST4, GABRG2, KCNC2, SLC24A2, OLFM1, PCDH9, MYT1L, TMEM132B, ANO3, NEFM, OPCML, SVOP, SPHKAP, HEPACAM, RBFOX1, B3GAT1, HHIP, AQP4
Column: 41586_2020_2969_MOESM9_ESM.xlsx-brainstromaindicator-brain_stroma_indicator
Caption: Signature gene list of Chr 8p genes, PI3K-response signatures, and brain stroma indicator

Genes (30): ACLY, SPDEF, G6PD, AADAC, HMGCL, THRSP, PMVK, ALDH1A1, ACSL3, CD36, SREBF1, DEGS2, CYB5B, SLC40A1, SCD, CEBPA, IRX3, BDH1, FASN, H6PD, UBIAD1, DGAT2, SPTSSB, CYP2J2, ALDH3B2, CCDC3, SCAP, CYP4Z1, CERS4, HMGCS2
Column: 41586_2020_2969_MOESM13_ESM.xlsx-CRISPR_screen-gene

Genes (12): FASN, PMVK, PGD, SREBF1, SCD, SCAP, FADS2, TPI1, TALDO1, HMGCL, MKI67, G6PD
Column: 41586_2020_2969_MOESM28_ESM.xlsx-ED_Fig_10d-gene

Paper: PMC8439149
